Source: Rummagene, which extracts columns of genes from supplementary tables. Genes are given as human symbols even where the study used another organism, and not in the table's order.

Genes (134): DHRS7, SEC11A, RPS18, PLGRKT, MANF, G6PD, TEKT2, CAST, RBM47, ETF1, S100P, AP2M1, TMEM14C, GBE1, ESYT2, HMGB3, HEXA, RPS5, PRKCSH, MAP2K3, CBX5, SOD1, SET, LMO7, UGGT1, CHMP1A, CEP43, PGRMC1, RECQL, IPO4, ATP5MG, APOO, RSPH4A, CHMP2A, CALR, PFKP, UBQLN1, GLG1, TP53BP1, NASP, ALDH1A1, EIF4A3, LRPAP1, KTN1, BUB3, ALYREF, RPL17, NUCB2, RPL3, F11R, UQCRB, ABRACL, TBCB, KIF5B, ATP6V0D1, TMED2, TMEM205, HSPE1, CFAP36, EIF4B, BCCIP, EEA1, RPS8, S100A11, RELA, IGFBP3, MCU, AARS1, SNRNP200, RPS6, SRP14, RPL7A, PSMA4, EIF2S2, ANK3, SF1, RRBP1, API5, STX12, MYG1, UBXN1, EIF3J, STMND1, LMNA, COG5, ACADSB, RAB10, VWA5A, NME1, ENKUR, KRT2, PIR, SNRPA, TXNDC12, PPP1CA, APEH, DHX15, HDGF, LSM8, PREP, SBDS, RPL28, GSTT1, KRT1, MATR3, RPL13, ALB, DNAJC10, GMPPA, NDUFAF2, RPL13A, HDHD3, CPT1A, CFAP58, ASPH, POLR2C, CMAS, HDAC1, CDK5, RSPH3, RDX, ODF2, MYO6, SNRPE, SF3B5, MYH9, ARFGAP2, H4C1, RPL27, EIF4E, RPS11, SNX12, RPS20, ISYNA1
Column: pone.0209652.s004.docx-0-Gene
Caption: Light (control) protein samples revealed that 153 proteins were differentially expressed in infected samples (**S2 Table**)  Differentially expressed proteins in ALI cultures 6 hours post-exposure to A. fumigatus conidia (P-value < 0.05).8 genes labeled with double asterisk (**) were identified in the previous study conducted by Pol et al., using 16HBE14o- cells incubated with A. fumigatus conidia for 6 hours. Proteins significant under BH-FDR < 0.30 are in bold.(DOCX)  Click here for additional data file

Genes (115): TBCB, SOD1, PREP, COG5, CPT1A, LMO7, PFKP, MANF, SNRPE, CAST, UBQLN1, SNRNP200, TMED2, LMNA, RBM47, HSPE1, UQCRB, RELA, CMAS, ESYT2, RPS6, RPS18, RRBP1, GLG1, GBE1, NASP, PIR, GSTT1, RPS20, API5, MAP2K3, ACADSB, RPL13, RPL28, MCU, RPS8, MYH9, SEC11A, DHX15, SNRPA, CEP43, S100A11, POLR2C, NDUFAF2, HEXA, DHRS7, PSMA4, AARS1, STX12, RECQL, ABRACL, CHMP2A, CHMP1A, EIF4E, BCCIP, RPS5, RSPH3, TP53BP1, MYO6, SBDS, BUB3, TEKT2, H4C1, IGFBP3, ASPH, RPL13A, STMND1, TXNDC12, HDHD3, ATP6V0D1, CFAP36, SF3B5, KRT2, SF1, ISYNA1, SNX12, PGRMC1, VWA5A, F11R, APEH, KRT1, RPL7A, CDK5, HDAC1, ARFGAP2, ATP5MG, S100P, RPS11, DNAJC10, ENKUR, PPP1CA, RPL3, AP2M1, SRP14, ANK3, EIF4A3, UGGT1, PLGRKT, RPL17, APOO, G6PD, ETF1, RPL27, ODF2, TMEM14C, EIF2S2, RAB10, ALDH1A1, IPO4, KIF5B, KTN1, LRPAP1, MYG1, PRKCSH, GMPPA
Column: pone.0209652.s004.docx-0-logFC

Genes (769): TLR4, BTK, IL15RA, IL17RA, MSR1, CXCL3, IKBKE, CD84, KLRG1, SPACA3, IL34, SAA1, CD3E, NOD1, NOTCH1, PIK3CD, CD27, IL10, KIR3DS1, ITGAE, MPPED1, C1QA, LILRB1, C1S, SELPLG, BAGE, LILRB2, CD34, MAGEB2, MNX1, TAL1, PSMB10, MRC1, IL12B, EGR1, ISG20, CCR4, SLAMF6, LILRB3, CCL3L1, BIRC5, C8A, CC2D1B, CR1, CX3CL1, IL1A, IRAK1, CD209, TYK2, CD276, PSMD7, LAIR2, SPO11, IL22RA2, RIGI, RAG1, F2RL1, POU2F2, ZAP70, CHIT1, HLA-DRB4, C1R, SLAMF7, CD4, IL1RAP, CMKLR1, SERPINB2, CD99, IRGM, PDGFC, BLNK, MAP4K2, ALAS1, ZNF205, CCL13, MAGEA3, CSF1, IL27, ATG10, BATF, IL18R1, LRP1, FAS, CCL19, CCL5, SF3A3, CNOT4, FUT5, PRKCD, TRAF6, CTAGE1, TP53, CFD, VEGFA, TNFRSF4, CASP3, SYCP1, CARD9, CD53, TNFRSF14, DHX16, CCL18, C6, UBC, CXCL9, HRAS, IFITM1, TNFRSF9, FOS, MFGE8, TLR1, MAGEA12, CX3CR1, CMA1, BTLA, ADA, PTGDR2, CLEC7A, PLAUR, IKBKB, CXCL13, CD83, IL32, TNFRSF1B, MARCO, EWSR1, CD38, ABCF1, TLR5, CCL27, LIF, CDH5, SELE, TNFSF4, EP300, MS4A1, ITGA6, ITGB1, PSMB8, CTLA4, LAMP3, IL11, ITGAL, SMAD3, TMUB2, CD1A, RORA, CLEC4A, CD160, MASP2, CXCR4, CD36, C4B, CD22, CD1E, SBNO2, S100A8, JAK2, TPSAB1, PYCARD, ATG7, CASP8, DNAJC14, MAGEC2, CD6, IL17B, IL33R, CLU, F12, HPRT1, CCL7, CCR5, FPR2, CD1C, G6PD, CXCR1, NUBP1, GZMM, AGK, IL17RB, CCL4, IL26, NLRP3, TLR8, ENTPD1, NRP1, TNFRSF1A, ANP32B, IFI27, NFATC2, MEF2C, CXCR5, PRPF38A, GTF3C1, MAVS, CCL8, CXCL10, CRP, CCR1, PAX5, TGFB1, CCRL2, PRM1, FCGR2A, GUSB, MASP1, FOXP3, CYLD, CD207, PDCD1LG2, KLRC1, C1QBP, BLK, PSEN1, ITGA4, ITGAM, ADORA2A, AMMECR1L, IL2RB, CD96, RRAD, TNFRSF10B, USP9Y, CDKN1A, KIR2DL3, STAT4, XCL2, IL23R, CD19, FCGR3A, PRF1, MAPK3, CD59, IRAK2, THY1, A2M, MST1R, CCL1, STAT5B, POLR1G, CARD11, MICB, ST6GAL1, AMBP, C8B, RIPK2, AIRE, CD58, IFNL1, POU2AF1, IRF3, SMAD2, IL5RA, TNF, TNFAIP3, CCR3, IL17A, IL13RA1, FCGR1A, IFIT1, TUBB, ICAM2, TLR7, FCGR2B, AICDA, ATG16L1, CCL24, MAPK1, KIR3DL3, IL22RA1, NOS2, PTGS2, TXNIP, STAT6, HLA-DPB1, CD44, IRF2, PECAM1, DOCK9, TIRAP, SPP1, HLA-DRB3, IFNA17, MAPK11, SPN, IKBKG, PASD1, CD8B, TREM2, JAM3, ITK, CD14, MIF, IL1R1, BST2, SIGLEC1, TIGIT, SPINK5, KLRC2, IL19, SOCS1, IL3RA, MEFV, IL2RG, IGF1R, CD1D, CCL15, IDO1, CD70, CSF3R, ROPN1, IFNL2, HDAC3, PVR, KIR3DL2, CD68, CXCL5, CTSG, PLA2G6, IRF1, PMCH, CD2, CTSS, TXK, ISG15, TLR2, TGFB2, THBS1, ILF3, IL1RN, MTMR14, BMI1, CD8A, CCR2, S100A12, HLA-E, RELB, CD3G, HLA-DQB1, ZNF346, BCL10, MME, CD200, CTSH, C9, SPA17, HMGB1, IFNA2, CD247, NFATC3, MAP2K1, LRRN3, COLEC12, CD40, MBL2, HLA-DMB, POLR2A, IL12RB2, SEMG1, CXCL1, IL6, CCND3, CD3D, PIN1, SMPD3, IL22, CD180, TLR9, GZMH, HLA-DRA, CTCFL, TREM1, ZNF143, ARG2, MCAM, IL1R2, CNOT10, OAS3, F13A1, TNFSF13B, CXCR3, IL23A, CEACAM1, IL13RA2, TBP, TOLLIP, ELK1, CD9, FEZ1, TFE3, REL, RPS6, GZMA, KLRF1, TNFRSF12A, RELA, IL6R, NFKB1, COG7, IL10RA, CAMP, S100A7, NOL7, MR1, IFI35, DPP4, KLRK1, SLAMF1, PSMB7, IL3, C7, IFNAR1, CD5, LTB, HCK, NFATC4, IFNA8, PNMA1, MAPK8, CT45A1, RORC, CXCL6, CD79B, CCL3, BCL6, TANK, CCL11, MAPKAPK2, TTK, KLRD1, EGR2, RUNX3, CD244, PDGFRB, PRG2, DUSP6, IL36R, MUC1, ITCH, YTHDF2, OSM, TLR6, IGLL1, CD79A, CD55, GPI, KIR2DS1, MX1, VCAM1, TMEFF2, CCL14, BST1, SPANXB1, CD7, CD81, ENG, IRAK4, CREB1, IL2RA, CEBPB, CD164, JAML, TNFSF13, CFI, IFIT2, CSF1R, HLA-DMA, ATG5, KIR2DL1, TARP, SDHA, C5, IFIH1, SH2D1A, CD24, SLC11A1, THBD, LBP, EDC3, ATF1, IFITM2, ATG12, LILRA1, IL21R, TRAF2, CLEC6A, LTF, IRF5, IL5, IL13, CD86, NFKB2, NCF4, GATA3, TNFSF18, ITGA1, CFB, APP, IL1B, ICAM1, TRIM39, TAP2, ITGB3, ABL1, CXCR6, CCL28, CCL17, CXCL16, REPS1, NCAM1, TNFRSF17, HLA-G, FCER1G, TLK2, IL15, CCL25, ERCC3, CCL22, FN1, IL16, TNFRSF11B, TFRC, DDX50, XCR1, HAVCR2, CCL20, CD28, HLA-B, BCL2L1, TNFSF11, ICAM4, VEGFC, FCER2, PIK3CG, DMBT1, BCL2, LILRA5, ITGA5, CR2, IL18RAP, LTK, TAB1, CD37, CD46, KLRB1, IFNG, ICOSLG, DEFB1, IFNAR2, NOD2, CD40LG, RUNX1, CASP1, PTPRC, CFP, FCER1A, CD33, MAP3K5, MERTK, IL7, CCL23, PSEN2, S100B, CEACAM8, TNFSF15, USP39, GAGE1, ETS1, LAMP1, NCR1, MAGEA4, IFNB1, CTSL, DUSP4, CREBBP, LTBR, LGALS3, HLA-DQA1, IL7R, APOE, CXCL8, CXCL12, IL11RA, LAG3, CREB5, EPCAM, GNLY, PLAU, CXCL14, SAP130, C1QB, PSMB9, PDCD1, HAMP, ITGB2, ICAM3, NLRC5, CCL16, LY86, TNFRSF8, TNFRSF11A, CD274, ELANE, CD63, MAGEC1, TNFRSF13C, PPARG, INPP5D, SSX1, TLR10, ATM, IFNGR1, GPATCH3, C3AR1, CCL2, TNFSF8, ABCB1, HLA-C, CYBB, TCF7, LYN, DDX43, LCN2, ICOS, LCP1, C4BPA, LILRA4, TFEB, IL2, IL9, IFI16, GZMB, IL1RAPL2, IL4R, CTSW, SIGIRR, CHUK, CEACAM6, SH2B2, STAT2, TRAF3, CCR6, ZKSCAN5, PRKCE, TAP1, PBK, CASP10, MAF, CSF3, HSD11B1, IRF4, MRPS5, TNFRSF13B, HLA-DOB, ITGA2B, TNFRSF10C, MYD88, CLEC4C, MICA, ITGA2, CCR7, AXL, CDK1, TNFSF14, LTA, BAX, C8G, TNFSF12, IRF8, PLA2G1B, CCL21, CXCL2, IL21, CDH1, CSF2RB, ITGB4, ATF2, AKT3, NT5E, TNFSF10, FYN, ULBP2, FLT3, SYT17, CXCR2, CKLF, CD47, HLA-A, JAK3, KIR3DL1, SSX4, ZC3H14, FOXJ1, JAK1, IL18, STAT3, MAP2K2, MAGEA1, LAMP2, TICAM2, SELL, NFKBIA, KIT, TNFRSF18, SERPING1, IGF2R, IL12A, CD74, EIF2B4, ECSIT, FCF1, TPTE, EBI3, GZMK, CTAG1B, TBK1, CD80, CCR9, STAT1, PPBP, IL12RB1, CCL26, CD1B, IL6ST, CSF2, PPIA, C3, SYK, BID, COL3A1, TAPBP, LCK, ANXA1, LY96, NFATC1, TLR3, IRF7, NUP107, HLA-DPA1, TBX21, ARG1, C2, CXCL11, MAP3K1, TICAM1, IFNA7, ALCAM, MAP2K4, LY9, CD163, EOMES, FADD, IL24, MS4A2, IL17F, NEFL, CLEC5A, FUT7, PRAME, MAP3K7, IFNA1, FLT3LG, MAPK14, IL4, CD48, CYFIP2, ITGAX, IL25, SH2D1B
Column: pone.0209652.s006.xlsx-raw_data_12samples-Unnamed_0
Caption: resolution (Max FOV) in the nCounter Digital Analyzer to generate RCC files. Raw data (**S4 Table**)  RNA transcript data for 770 genes profiled using NanoString’s Immune Profiling Panel.(XLSX)  Click here for additional data file

Genes (41): RRAD, SAA1, ALAS1, CD44, LCN2, IL6R, SPA17, COG7, IFNL1, MERTK, PLA2G6, CASP3, LCK, CXCL5, TNFRSF11A, ANXA1, CTSS, FEZ1, C3, MAF, ATF1, CD164, FADD, CFB, TFE3, PIN1, CD24, ERCC3, FCF1, IL2RG, SELPLG, NFATC2, BST2, IDO1, IL5RA, BCL2L1, CXCL6, CASP8, SYK, CCL15, MFGE8
Column: pone.0209652.s003.docx-0-Gene
Caption: were differentially expressed (P-value < 0.05) at 6 hours post-exposure in the infected samples (**S1 Table**)  Differentially expressed mRNA transcripts in ALI cultures 6 hours post-exposure to A. fumigatus conidia (P-value < 0.05).mRNA transcripts significant under BH-FDR < 0.30 are in bold.(DOCX)  Click here for additional data file

Paper: PMC6307744
